Gene lists read by software from the paper's tables and supplementary files (Rummagene). Names were converted to human gene symbols, whatever the organism studied; row order is not kept.

Genes (84): CCL11, TNF, IL3, TNFSF4, CCR1, CXCL13, CCR2, IL17B, CX3CR1, CCL24, IL1B, CXCR2, IL33, CXCL5, CD40LG, CSF1, NAMPT, CCL16, SPP1, CCL8, CCR6, CXCL9, CCL1, CXCL12, LTA, IL4, CXCR5, CXCR3, CXCR1, CCL22, CCR3, CCL20, IL9, IL27, IL6R, TNFRSF11B, CCL26, IL10RB, CXCL11, AIMP1, CSF2, CCL3, CXCL10, IL13, IFNG, TNFSF14, IL2RG, LTB, IL9R, CCL17, IL1A, CCR10, IL21, IL17A, MIF, VEGFA, IL10RA, IL15, IL1R1, IL5, OSM, TNFSF13B, C5, CCL5, TNFSF13, CXCL8, CSF3, CCL4, PF4, IL7, IL6ST, IL16, TNFSF11, CCR8, CCR4, CXCL2, CCR5, FASLG, IL1RN, BMP2, IL2RB, CCL2, TNFSF10, IL17F
Column: 1297-9716-44-68-S1.xlsx-Sheet1-Additional_File_1
Caption: and data were obtained for 83 genes when used with sheep cDNA (Additional file **1**)  Additional file 1Digital gene expression analysis of gastric lymph node of T. circumcincta infected sheep. Differentially expressed genes in the R vs. C, S vs. C and R vs. S comparisons analysed using the Ovis aries Oar v3.1 genome assembly. Mean; ΔΔCt (mean CtGOI - meanCYWHAZ)  Click here for file

Genes (328): MANBA, TRIM28, TMEM147, EIF3A, MBIP, IL27RA, KCNA7, DNAH8, POLG2, C3, SAT1, TRABD, ENOPH1, C4A, RASAL3, POLR2I, PSAP, PKMYT1, SIGLEC10, HADHB, SCNN1A, TEX10, ACTL6A, NOP56, TTF1, KRABD3, SUPT3H, ENTREP2, KLHDC3, CTU1, SMC4, SCAF4, SLC15A3, WDR55, KPNB1, ERCC2, PPP6R1, RPL29, ACADS, JUNB, HDAC2, PYGM, PPM1G, NFKB1, TNFRSF4, PCBD1, ADAR, SRSF7, MRPL45, ARHGEF7, CORO7, SMURF1, NFKBID, ALKBH7, TIMM44, MED28, U2AF1, OTUB1, CD84, CDK13, DNASE1L3, KPNA6, RRAGA, N4BP2L2, IL1R1, PRPF3, EIF2A, ATR, PRMT1, MRPS30, PAM, CNDP2, ASAH1, RPL3, TNNI1, NFAM1, PKN1, TACC3, RETREG1, PINK1, MRPL2, PRCC, RBBP7, MZT2A, MACROH2A1, NRM, TPM2, BST1, RBMX2, TGFB1, AQR, RPS16, GON4L, TMEM126A, GSN, CBX5, ZUP1, ALOX5AP, RPL32, BPNT1, PPP1R21, LGALS3BP, RPRD1A, COG1, IER2, NDUFS2, BFAR, UQCRC1, IWS1, MARCKS, APPL2, RNF139, RBCK1, ANGPTL4, GCN1, ARHGAP45, UBA7, MX2, SHISA8, GPAT4, CTLA4, METTL3, EPB41L4A, USP19, DNPEP, RAC1, GGA2, ZNRD2, FCRL1, COX5B, FBXW8, TMEM119, CD300LB, ENO1, CSTF3, EIF2B4, TNIP1, BSG, SLC38A9, PSMB1, POLR2F, NOMO1, PPM1A, TMX2, EXOSC6, CBX4, EIF2S3, GSTP1, DRG1, UBALD2, PRMT7, TMUB1, TBL2, SSR2, MRPS14, VTI1B, PRR12, LSM14A, MPRIP, EWSR1, FOXRED2, CTNNBL1, PLD4, P3H3, SHISA7, STT3A, PDCD4, DBF4, TUT4, CFD, RANBP1, RRP1, VRK2, NCOA3, XAB2, INO80B, CCND2, GRB2, DDX23, AUP1, HMGCR, PHF1, MYL6, NDUFS5, MAP3K15, CBX8, TCF25, STOML2, PELP1, FSCN1, AKAP1, SORD, NAT10, CYB5A, IGLL5, ZBTB45, PSMD6, SPDEF, PPIF, RCC2, WEE1, TLR10, HSPA14, HSD17B10, RPL24, SNRPB, SLAIN2, HCST, MINDY1, CLEC3B, IL4I1, ASCC2, STAT4, PFN1, TAF10, PSMA6, CINP, RPL13A, EMP3, PACS2, CARS1, SSRP1, ZFP36L1, VDAC2, EMILIN1, PTPN7, BLNK, HAUS4, CTBP1, NSMCE1, FBXW2, ICAM3, SIAH2, PBX2, CCL21, KLHL36, UBE2C, SP140, NAPSA, SURF4, PSMB9, CACNA1H, BOLA3, ZNF174, PIGO, SHLD2, LAMTOR2, CSNK2A1, ATG3, NXT1, RPS6KA4, UBA1, RCBTB1, ARFGAP3, CNTRL, TRAFD1, RPA1, MCOLN1, VSIG2, SART1, DBN1, SNRNP70, MAPK1IP1L, CD19, CORO1A, PHRF1, SMPD4, RAD23A, EEF1D, RPS11, TBC1D5, AFAP1L2, SNRPE, PPP4C, GLIPR1, TMEM156, RARRES1, ACAP1, RBP4, GRIP1, UBE3A, NUP35, RECQL4, VASP, LAMC1, PPP2R5C, ZNF70, FABP4, PTCHD3, EIF3D, SCRIB, TBL1X, TNC, DNMT3A, SFT2D1, ASPSCR1, SAP130, CTSW, KEAP1, GNAL, CXCL12, ALDOA, PPP1R12C, SUSD6, USP7, LIG1, ZFTRAF1, LPCAT4, PIGH, HSH2D, MGAT4B, IFI6, ZDHHC12, RPS21, ALDH1L1, MAP4K2, MRPS6, EXOSC10, ELP4, EPB41L2, H2BC15, NDUFV2, PVRIG, USP11, LAT, FN3KRP, DOCK10, ZYX
Column: 1297-9716-44-68-S2.xlsx-RvsC-Unnamed_4
Caption: A previous study [**2**]  Additional file 2RT-qPCR analysis of gastric lymph node of T. circumcincta infected sheep. Differentially expressed genes in the R vs. C and S vs. C comparisons. Mean R, S, C; mean tag numbers per 106 tags in Resistant (R), Susceptible (S), Control (C). FC R/C, S/C, R/S; fold change Resistant vs. Control (R/C), Susceptible vs. Control (S/C, Resistant vs. Susceptible (R/S)  Click here for file

Genes (39): VIPR2, SLC28A3, LGALS14, CHI3L2, COL6A5, HRH1, NFIL3, ASB2, IL17RB, CTNNAL1, P2RX1, IL13RA2, ADGRE3, APOD, SELE, CCL26, SLC45A3, FFAR2, SMPD3, PDLIM3, CD1A, CRLF2, CYSLTR2, COL6A2, CCL17, CD1B, NT5E, FCER2, IL5RA, ACTG2, IL33R, CCL3L3, ALOX15, TRPC4, CD200R1, CABP5, ANXA8, NR1H4, IL13
Column: 1297-9716-44-68.nxml--Unnamed_2
Caption: Table **2**  Differential expression of inflammatory cytokines and receptors in ALN as assessed by RT-qPCRAIMP1BMP2CCL20CXCL12IL2RBMIFTNFSF4VEGFACCL5CCL11CXCL10CXCL9CXCR1CXCR3IFNGTNFSF10

Genes (11): IL13, IL4, CXCL9, IL17B, IL9R, IL10RA, CCR2, CCL5, IFNG, CXCL10, IL5
Column: 1297-9716-44-68.nxml--Up-regulated_genes
Caption: Table **2**  Differential expression of inflammatory cytokines and receptors in ALN as assessed by RT-qPCRAIMP1BMP2CCL20CXCL12IL2RBMIFTNFSF4VEGFACCL5CCL11CXCL10CXCL9CXCR1CXCR3IFNGTNFSF10

Genes (16): CXCL12, MIF, CXCL9, IFNG, TNFSF4, VEGFA, IL2RB, CCL20, AIMP1, CCL5, CXCR1, CXCL10, BMP2, CCL11, CXCR3, TNFSF10
Column: 1297-9716-44-68.nxml--Down-regulated_genes
Caption: Table **2**  Differential expression of inflammatory cytokines and receptors in ALN as assessed by RT-qPCRAIMP1BMP2CCL20CXCL12IL2RBMIFTNFSF4VEGFACCL5CCL11CXCL10CXCL9CXCR1CXCR3IFNGTNFSF10

Paper: PMC3751673
